Source: Rummagene, which extracts columns of genes from supplementary tables. Genes are given as human symbols even where the study used another organism, and not in the table's order.

Genes (5): RLN2, C2, C3, F3, F2
Column: jp4c05830_si_001.pdf-0-C1

Paper: PMC11533193
